Gene lists read by software from the paper's tables and supplementary files (Rummagene). Names were converted to human gene symbols, whatever the organism studied; row order is not kept.

Genes (434): GRAMD2A, FHL1, ZCCHC12, ADGRA3, DLG2, CFB, WASF3, MUC1, CPQ, NCAM1, FABP4, ACACB, EMILIN2, SLC34A2, MET, CORO2A, GBP2, PKHD1L1, TIMP1, CDH2, GALNT7, AGTR1, LRRC2, PLAU, EDN3, COL11A1, MPPED2, AGR2, SORD, PRR15, EPHB1, CFAP43, DPP4, ADH1B, ARHGAP36, JUN, EGR2, SCD, MRO, SPX, SFTPB, DIO2, RAB27B, TMEM163, OGDHL, SEL1L3, PDE10A, TMEM139, PHLDA2, TUSC3, DPT, MXRA8, KRT19, TFCP2L1, RUNX2, LRRK2, PPM1L, ALDH1A3, TBC1D4, UNC5CL, PROS1, ALOX15B, FHDC1, PAPSS2, TGFBR1, IP6K3, PTP4A3, EPS8, IQGAP2, PCSK2, OGN, SPOCK1, IRS1, UPP1, CDC42EP3, SELENBP1, CLDN1, QPCT, PROM1, DUSP4, TFF3, SERPINA1, ESRRG, CHI3L1, TNC, PKNOX2, EML1, KLHDC8A, TNFRSF21, SLIT1, ADTRP, ADAM22, RYR1, OTOS, LEMD1, GABBR2, TMPRSS4, MDH1B, HLA-DPA1, LYVE1, MAMDC2, HMGA2, CAVIN2, LIPG, COXFA4L3, HRH1, TTYH2, ADAMTS9, WSCD2, GLT8D2, MAMLD1, TFPI, SCUBE3, DNALI1, TMT1B, RXRG, ARHGAP24, GNAI1, SHANK2, MT1M, CCND1, ITPR1, AKR1C1, TCIM, CTSS, SLC26A7, PDZK1IP1, PSD3, UGT8, MPZL2, PRR15L, NRP2, PLAG1, NGEF, GABRB3, LRATD1, SYNE1, BCL2, LAMB3, LCN2, TPO, CITED1, VLDLR, CDH6, TMEM100, TENM1, ST8SIA4, COL13A1, NMU, PRAG1, PLEKHH1, LRIG1, STK32A, DYNLRB2, MAGI2, MTARC2, SCG5, TGFBI, KCNQ3, PAK3, ADGRV1, LRP4, ALOX5, PID1, HGD, COL8A1, FOS, PRDM16, GOLT1A, CXCL14, DIO1, ANKRD18A, CCDC85A, SLC27A6, CAMK2N1, HSD17B6, ABI3BP, AGPAT4, RNF150, ERBB4, KLK7, SYT12, WFS1, CSGALNACT1, IFT70A, HLA-DRA, CITED2, CCL18, LAMP3, CDKN2B, IPCEF1, ANO5, CCL13, THBS2, ETV5, MICAL2, LMOD1, GHR, PLA2G7, MT1G, CLDN10, SERTM1, TIAM1, ADAM12, MT1H, CWH43, BMP8A, COMP, CEACAM6, TGFA, KLK10, SCARA5, MMP16, PLA2R1, AGR3, HBB, SLC26A4, THRSP, NOD1, KCNN4, CNTN3, KRT80, ELMO1, PLCH1, CTSH, MEOX2, SLC4A4, DGKI, SMOC2, CCDC146, NFE2L3, ENTPD1, NRCAM, GPR83, CLMN, FOXQ1, INHBA, PRSS2, DUSP5, DUSP6, AHNAK2, ABCC3, CUX2, ERO1B, CTSC, HSPA5, COL23A1, BID, PRTG, ZMAT3, NPC2, FN1, LGALS3, PPARGC1A, KCNIP4, PELI1, TCEAL2, TBC1D2, RASSF6, BMP2, S100A11, TMEM178A, EPHA3, PFKFB2, FAXC, DPP6, ST6GALNAC5, SCEL, RASSF9, PRKCQ, CCL21, GDF15, AMIGO2, APOE, RAP1GAP, DCN, HLF, ZMAT4, PLXNC1, SHROOM4, MRC2, LAYN, PKIA, NICOL1, NELL2, SYTL5, KCNJ2, SLC25A33, SLPI, AQP4, IMPA2, LRP1B, GPM6A, IFTAP, GJB3, RAB27A, LAMC2, FGFR2, TLE4, ANK2, PRDM11, RYR2, CXCL12, TMEM171, KCNAB1, SMAD9, MCUB, ABCA8, COL1A1, CHST2, HEY2, COL1A2, DIRAS2, APOC1, AOX1, MMP7, CASZ1, PRSS23, FAM20A, ABTB3, GGCT, SORBS2, KIT, GSTM3, DDB2, STARD13, ASXL3, WDR72, CDON, TMPRSS3, FAM167A, TMED4, SDK1, LPAR5, CTHRC1, ID4, FRMD3, ZFPM2, ALDH1A1, LIPH, DTX4, CDH16, PDLIM4, BCAT1, STAT1, IYD, SYTL1, PCLO, IGFBP6, AVPR1A, GJB6, CRLF1, ANKRD37, FCGBP, LRP2, CTH, CRABP1, TDRD9, LIFR, TBX22, SYT1, CFD, COL8A2, FOXP2, ITGA2, RGS8, PEG3, IGSF1, BCAP29, CLCNKB, IGFBPL1, DCSTAMP, WWOX, GABRB2, TMC6, STXBP5L, FAXDC2, FRAS1, COL10A1, PBX4, PWWP3B, EDIL3, ELAPOR1, DEPTOR, FRMD5, PTPRE, NOX4, ISM1, SPOCK2, ANGPTL1, AKAP12, SDC4, GALE, MT1F, SFN, CDH3, CCL28, SPP1, TXNL1, GDF10, IL1RAP, C19orf33, PDE5A, GATM, NAB2, DPY19L2, CYP1B1, TNFRSF11B, TACSTD2, CD55, AIF1L, VCAN, HLA-DQB2, MLLT3, CPNE4, C2CD4A, SEMA6D, RPS6KA6, UBE2QL1, FREM2, DEPDC1B, FMOD, ITGA3, SERINC2, C16orf89, LAMP5, SOX4, CFI, CCN1, MTMR11, RGS16, TNS3, SLC1A1, EFEMP1
Column: peerj-07-7441-s001.csv--Gene_Symbol
Caption: and GSE33630 were extracted, respectively (Figs. 2A–2D). A total of 615 consistently expressed genes (**Table S1**)  A total of 615 consistently expressed genes  Click here for additional data file

Paper: PMC6754980
